Source: Rummagene, which extracts columns of genes from supplementary tables. Genes are given as human symbols even where the study used another organism, and not in the table's order.

Genes (11): CXCR4 HCAR2 CCR6 CCR9 PTGDR2 GPR183 ITGA1 CD69 CXCR6 CCR7 CXCR5
Column: fimmu-10-02010.nxml--Receptor
Caption: to T lymphocytes, ILC trafficking to tissues is regulated by integrins and chemokine receptors (**Table 1**)  Receptors involved in ILC migrationINTEGRINS/SELECTINSα4β7 integrinCD49aαEβ7 integrinCD69CD62L (L-selectin)CHEMOKINE RECEPTORSCCR6CCR7CCR9CXCR4CXCR5CXCR6OTHER RECEPTORSGPR109AGPR183S1P receptorsCRTH2Neuropilin-1

Paper: PMC6713999
